Paper: PMC6930161
Gene lists read by software from the paper's tables and supplementary files (Rummagene). Names were converted to human gene symbols, whatever the organism studied; row order is not kept.

Column: fvets-06-00465.nxml--Gene_symbol
Caption: Express™ software v3.0.1 (Applied Biosystems) and were commercially synthesized. Primer sequences are shown in **Table 2**  Primer sequences for quantitative PCRSTAT5AVCANHOXB4SGPL1RPL27ATMEM200AGBP1GNASPDGFADDX20EIF2B2TOR1AKCNIP2DIRAS3GAPDH
Genes (15): DDX20, DIRAS3, EIF2B2, GAPDH, GBP1, GNAS, HOXB4, KCNIP2, PDGFA, RPL27A, SGPL1, STAT5A, TMEM200A, TOR1A, VCAN
